Paper: PMC5067149
Gene lists read by software from the paper's tables and supplementary files (Rummagene). Names were converted to human gene symbols, whatever the organism studied; row order is not kept.

Column: DialoguesClinNeurosci-18-323.nxml--Metabolism_pathway
Caption: Common pharmacodynamic gene variants included in clinical testing panels for antipsychotic treatment response. 1000 genomes superpopulations are as follows: African (AFR; n=661), Mixed American (AMR; n=347), East Asian (EAS; n=504), European (EUR; n=503), and South Asian (SAS; n=489). Association data for each variant is summarized from the most recently published meta-analysis. US, upstreamCOMTDRD2/ ANKK1DRD2DRD3HTR2AHTR2C
Genes (6): CYP3A4 CYP2D6 CYP3A5 CYP2C19 CYP1A2 UGT1A4

Column: DialoguesClinNeurosci-18-323.nxml--Gene
Genes (5): HTR2C COMT DRD2 DRD3 HTR2A
